Paper: PMC12032992
Source: Rummagene, which extracts columns of genes from supplementary tables. Genes are given as human symbols even where the study used another organism, and not in the table's order.

Column: biol-2022-1054-sm.pdf-0-Gene
Genes (6): GPX7, IL6, COL1A1, TIMP1, HPRT1, MMP1
